Gene lists read by software from the paper's tables and supplementary files (Rummagene). Names were converted to human gene symbols, whatever the organism studied; row order is not kept.

Genes (17): ZCCHC7 PCDH9 SPRED2 LRCH1 BCR STIM2 BLK RAPGEF1 EHMT1 LPP DARS1 CNR1 LRRK1 PPP2R5C RFTN1 BACH2 ELF1
Column: NIHMS1547106-supplement-2.xlsx-S1A_HIV-Unnamed_1
Caption: BACH2, MYC, and BCL7A loci previously documented to be SHM targets in B cells (**Table S1A**)

Genes (8): SERINC5 PLCG2 RUFY3 FOXH1 ZCCHC7 LPP FOXO1 RFTN1
Column: NIHMS1547106-supplement-2.xlsx-S1B_ASLV-Unnamed_1
Caption: BACH2, MYC, and BCL7A loci previously documented to be SHM targets in B cells (**Table S1A**)

Paper: PMC6980758
